Paper: PMC10354283
Source: Rummagene, which extracts columns of genes from supplementary tables. Genes are given as human symbols even where the study used another organism, and not in the table's order.

Column: Table_1.XLSX-Sheet1-ensembl_gene_id
Caption: p-value passed the <0.05 threshold (after Benjamini-Hochberg correction for the number of elevated genes) (**Supplementary Table 1**)  Click here for additional data file
Genes (169): EHD1 ANK1 GNG13 CERK RNF122 DHDDS TMEM200B EPB41 CALN1 ARHGEF33 GLCE SKI KCTD2 RCAN3 TMEM63C ITPR1 TIAM1 CADM3 CBLN3 TARBP2 BARHL1 RAB37 ARHGEF10L ZP2 TOB2 SRGAP2B LCAT BTG1 SLC1A6 CXXC5 C3orf18 SELENOO MTSS1 EN2 CRTAM FZD7 ALAS1 CBLN1 KCNK9 DUSP5 PIK3R3 CEP76 PAX6 PRR14 FSTL5 TPRN COL27A1 RTL5 TMEM178A CHGB UBTD2 FNBP1 PKD1 SRRM3 POLB PRUNE2 UNCX PACSIN2 ZIC2 ABLIM1 RRAGD HSPB2 PRR35 PDIA2 CUX1 LDLRAP1 TLE2 GRM4 ZIC1 HID1 GRIN2C NRIP2 ATP2A3 KCNK1 ALS2 PKIB LRCH1 FGFR1 ZNF385C ABLIM3 HPCAL1 CHD7 GRM1 MPP3 RELN SYT12 ZIC5 MYT1 PGAM2 BARHL2 SHISA8 SRGAP2C ETV1 GRID2 SHF CA10 RNF152 MAB21L1 FBXO31 STARD5 PRPF38B ADAM22 MTCL2 ACKR1 FOXN3 MCU MREG MAP3K12 CACNA1A NEUROD1 RMND5A PCP2 PISD ZNF521 IL16 ZBTB18 TSPAN9 UBASH3B ARVCF SAMD14 ZIC4 MRLN MDGA1 ZFPM2 FAT2 DAB2IP CDH22 KCNJ12 RNF144A GFOD2 KCTD8 TENM1 NAB2 SALL2 KCNC1 MTCL1 CDC25B RASGEF1C AKAIN1 FAM131C TPM4 PLCH2 GABRA6 DGKD GRIK2 MMP24 DNMT1 TBC1D9 TMEM145 SPSB3 PPFIA4 ABTB1 MAP6D1 TRIM3 HOMER3 TMEM266 GPRC5C APMAP NOVA1 SUSD6 BCAR1 NUP85 SFXN3 RPS6KA1 CDR2L CADPS2 PATJ MICAL2 MXD4

Column: Table_1.XLSX-Sheet1-gene
Caption: p-value passed the <0.05 threshold (after Benjamini-Hochberg correction for the number of elevated genes) (**Supplementary Table 1**)  Click here for additional data file
Genes (169): SHISA8 ZNF521 BCAR1 GRID2 CDR2L RELN CHGB TMEM266 PGAM2 APMAP UBTD2 ZIC5 GLCE FOXN3 NRIP2 IL16 ZIC4 UNCX SRRM3 SUSD6 ABTB1 DGKD GRM1 UBASH3B CHN2 KCNK9 TMEM178A FAT2 NOVA1 PPFIA4 CALN1 HID1 CDC25B MAP3K12 SRGAP2C HOMER3 CUX1 FZD7 CEP76 ARVCF ARHGEF33 TBC1D9 DUSP5 ADAM22 RAB37 TENM1 LDLRAP1 RASGEF1C PRR35 MTCL1 HPCAL1 RNF144A TMEM63C PRUNE2 C3orf18 ANK1 ABLIM1 EPB41 KCNC1 KCTD8 ABLIM3 MTCL2 CRTAM RPS6KA1 NAB2 DAB2IP SHF MAP6D1 GABRA6 RTL5 GRIK2 TSPAN9 SLC1A6 TLE2 GFOD2 HSPB2 FNBP1 PKD1 CDH22 PATJ TARBP2 CADM3 EN2 CBLN1 TMEM145 MCU PIK3R3 TPM4 LRCH1 MTSS1 ZFPM2 SYT12 RMND5A BTG1 BARHL2 NEUROD1 PKIB KCTD2 PLCH2 RNF152 CERK ACKR1 ALAS1 GRM4 CXXC5 LCAT CADPS2 KCNJ12 MXD4 MPP3 ITPR1 PCP2 SRGAP2 GNG13 ETV1 AKAIN1 RNF122 PAX6 FBXO31 ZP2 TPRN SKI PRPF38B MREG CA10 DHDDS ATP2A3 CHD7 RCAN3 SALL2 TIAM1 MMP24 PACSIN2 STARD5 ZNF385C CACNA1A PDIA2 FGFR1 RRAGD MAB21L1 EHD1 MICAL2 KCNK1 DNMT1 SPSB3 NUP85 TOB2 ALS2 BARHL1 COL27A1 PRR14 SAMD14 ZIC1 FAM131C FSTL5 GRIN2C GPRC5C TMEM200B SRGAP2B ARHGEF10L MYT1 ZIC2 CBLN3 PISD ZBTB18 POLB TRIM3 SFXN3 MDGA1
